Paper: PMC12589100 (part 1 of 2)
Source: Rummagene, which extracts columns of genes from supplementary tables. Genes are given as human symbols even where the study used another organism, and not in the table's order.

Column: 41375_2025_2742_MOESM2_ESM.xlsx-Suppl_Table4-Unnamed_13
Genes (1399): ARSG CLK3 ELMOD3 FKTN MTA1 EXT1 SNRNP27 KDELR2 TBCCD1 TTC6 SRGAP3 NCOA2 LHX6 KRAS ANXA5 RPL36 GUCY2D A1CF FMN1 LY6G5C FAM110D FUT8 NOL12 TMEM86A MAPK15 NCDN SPO11 TCP11 TMEM165 GAREM1 HTR7 PARD3 AZGP1 ANKRD16 GLUL SERINC5 MYF6 GRB14 SLC34A2 GABBR2 H2AC14 MICB SCARA3 SENP7 PABPC1 GIPR BARHL1 USP45 NAP1L4 YY1AP1 VSTM2A SLC25A17 TXNRD1 DDX20 DLC1 SLC2A13 MZF1 KIF1B NCOR1 HPCAL4 SLC22A2 CAMK2B PAQR8 MRPS6 IFI27L2 SETBP1 HTRA3 DMWD RPLP2 ANKRD40 MKLN1 ACSS2 RASSF9 KCNJ15 KCNK1 ENDOG CR1 BRPF3 ZFYVE1 DNMT3A WDFY1 TANK KCTD2 HS3ST5 MPPED1 LMO1 RIC1 GBP3 KAZN ZNF611 RFESD SATB2 BAG2 RHBDD2 BTN2A2 ULK3 RNF152 RFWD3 KCTD5 IGFL4 IRAK3 SPAG17 SPIDR RPS6KC1 CTNNBL1 BRMS1 KMT5B SLC36A1 ENSA P2RY2 EYS TMEM50B TSPAN18 ZNF766 ILRUN SLC7A5 DOCK5 NOS1AP PCNX2 LYSET DEFA3 TBC1D23 OR2B2 B3GAT3 DAZAP1 MTHFD1 PCDHGA4 DNAJC5 VIPR2 SETD9 DENND2C PAX6 DGCR2 ZNF384 PDK1 SCTR BNC2 KCNC1 MCM2 PRR4 EML1 TSPAN5 POU4F2 SPATA4 NFKBIZ NFYC PRPF40A SLC16A10 CDC73 FAM185A BRD2 TMEM87B NFXL1 ARMC6 MBTPS1 WLS PIP4K2A USP43 COL27A1 MOGAT1 TMEM263 ZHX3 SH3BP4 DAB1 MYH7B GNG10 MPO RAB6D LRRC2 RNFT2 ATP1A1 HS6ST3 LRRC8B CCDC43 PRB3 IQSEC1 PKIB HACD1 SIKE1 ADGRA3 CARD19 TTF1 TMED3 POLDIP2 UNC80 GOLGA8M UHRF2 STRADA POLE2 ZNF169 NUP210 GMCL1 TRAM2 SUN1 EXOC4 VPS53 RORA C2orf78 DOP1B CCDC125 CLMN TTC24 IFI44L DTNB TMEM62 UBE2J2 RPSA2 HDLBP ZNF639 TMEM235 ADARB2 SHB NAP1L1 MCMBP TSHB VCF1 ZNF519 ZNF443 SLC10A4 XPC MED15 MYH10 ADORA2B HLA-E LHX3 CRPPA NGF PKNOX2 YWHAZ CNTRL TSLIG1 ZNF709 CHTF18 RNF187 MLPH RBM39 ARF3 LTBR NUBPL B3GALT4 DCLK1 SLC25A40 RASSF8 CHSY1 N4BP3 CFAP144 PACSIN2 CEP164 ZNF358 PALM2AKAP2 FNDC3B CSPG4 FUS LTV1 MTF1 MOB3A VPS54 SYNPO LRAT RNF139 GUSB ACOT7 CDCP2 CGN CDC42SE2 SMAD2 RBCK1 SETMAR EIF2D MARCHF3 TSNAXIP1 SH3GLB1 SV2C RBPMS ATXN7 NECTIN1 NFATC2 ANAPC7 FAM91A1 NUP93 ACOX3 CACNG4 SLC66A3 CDKN1C TLE2 IL18RAP RNF157 RAB3B MMEL1 SFMBT2 MTMR6 TTC39C DSE TMEM170B CCNL2 MYO1E MROH7 UVRAG PNKD RNF103 MAP2 SMG9 C1orf94 PDZD8 ANGEL2 SNUPN ZNF706 FUT4 UQCRC2 YTHDF2 NSMAF EFEMP1 GAK ZNF48 GPR156 RAD54B ING1 WDR27 EHMT1 TMEM182 NOB1 SNX29 MED27 TTC21B TRIM27 PMS1 NEK10 SGMS2 CCDC40 PPP3CC BLK WDR45B CLINT1 HOXD11 DYNLL2 POMT2 SMARCE1 OVGP1 MTFR2 CREB1 SH3BP5 CHCHD10 ACSL1 FKBP10 MICAL2 ITGB7 DSCAM CRIM1 PWWP2B MBP UBAC2 ZDHHC13 FBXW7 MEGF10 CCDC88C SPTLC2 SMC5 INSC LPGAT1 ERBIN NBPF3 CCDC150 MELK TNIP3 RPL10A BHLHE40 KIZ SUFU TEX261 GPN1 STXBP5 CHPF2 PPP2R2C E2F5 GPR63 CCL28 SSUH2 HERC2 EVC ODF2 CCDC85A ADNP2 SLC16A5 PTPRU KTN1 OLAH LMF2 DNAJC11 DNAJC10 PCYOX1L PRKCZ PLET1 ST20-MTHFS RHEB TCEA3 PPP1CA ARFRP1 ZNF148 TCP10L GFRA2 DHRS12 CPLX2 MAFF FERMT2 EIF3H MMP26 RERG RABEP1 CNTNAP2 GNA14 PPP1R16B CAMTA1 NOL3 CDKAL1 KIFAP3 GRIK1 TACC2 EIF4A2 ZNF341 RPS6KA2 SMUG1 MLLT6 FKBP5 BAHCC1 STIM1 CEP135 ILDR1 PARP15 FOXO1 IMPA1 PCNX1 PIBF1 GPSM2 OR9Q2 COL22A1 RGS12 ZNF385A TOP3B PAG1 SH2D3C ZNF302 ZNF616 PIANP DBT SALL4 KCTD11 QNG1 ADCY3 FGD4 VAMP2 CDON MED23 EIF4E3 FZD1 MIOS RWDD2B ZNF844 ENPEP ALG1L2 TAF4B ELAVL2 DYNC1I2 ABHD14B TENM4 SLC6A4 MYPN KCTD6 UGT1A10 MGLL MAB21L4 TOP6BL WBP1L GARIN3 NCAPH NABP2 IMMP1L ACVR1C KIF26A SMARCC2 MAP3K7CL TFAP2D KRIT1 RNF182 FZD3 THAP6 LRRC8D ZNF682 ARG1 RPS8 CDK17 PCDHB8 ACTR3B VPS35L ATP5PF PPHLN1 MAST4 INPP5F TRIM59 AUTS2 PTP4A2 VAMP3 RAB2A PPP1R12B COTL1 EHHADH NPHP4 GRK4 PANX2 RPL14 TMEM131 EEF2 PIN1 RILPL1 HPCAL1 ZNF3 KLHL2 PLEK ZFP36L2 PAX2 SYNE2 TFDP1 DELE1 ABTB2 SRRM1 CREBZF GFRAL POLK TRIM50 NXPE3 GSX2 GRINA RPRD1A KCNT1 DNAAF5 PLG ZFHX3 TRIP10 GCSAML BARX2 NOTCH3 ELMO1 DOK5 PSMC2 ANAPC5 SP100 SLC9A3 ZYG11A DDIAS NDUFA6 RBM47 COIL C4orf17 QDPR ARHGAP29 GJB2 CBLN3 SEMA6A MOB1B SLCO3A1 OLR1 ZNF324 SYTL2 SNX14 ZNF618 MRPL16 LGI2 HS3ST6 ACTA1 LIMK1 CUX1 ZNF628 OR10K1 ECI2 RAB11FIP3 HNRNPD RGS8 PLEKHG1 TAPBP PAQR5 CHRNB4 TMEM220 TMEM45B ETV1 REV3L FMO5 NCR3LG1 MTO1 MBTD1 SLC27A6 ZFP62 HOXD8 PLAAT5 TRNAU1AP PPFIA3 SLC38A2 TMEM178B LMBRD1 PLAA MEST MMRN1 PIK3AP1 GABPB2 ARHGEF3 TMEM79 HSPA1L NGFR NCBP1 SLCO2A1 CCT2 AQP2 MARVELD1 AGTPBP1 ZNF594 UBTF SIGLEC14 STK33 TRAPPC9 TRIM38 GRHL2 PTTG1IP SIRT4 SLC2A14 CNBD1 BCKDHB SELENON OSMR THAP1 KLHL29 ACSM3 RYR1 AACS MYH2 CYREN POU3F3 GNG4 NR2C1 PARD6B WDR86 KIF13A BCLAF1 CASZ1 PPP1R3B KCNG3 SUGCT MFAP3L ELAPOR2 ZFP69 COX11 SPATS2 ZNF77 TTF2 RBPJ CDH24 PTPN3 SNX30 INTS1 DCUN1D4 CYP3A7-CYP3A51P DLGAP4 SDCCAG8 EMID1 ETHE1 DNM2 SEC23B TMEM8B DPP8 RASGEF1A PTGR2 SLC11A1 CENPM ATP6V1B1 SNX8 CST6 GPR108 EPHA2 DPAGT1 CDH15 SCFD2 STK17B TAF4 LRRC18 CSMD2 ATM GABPA RIBC2 CHCHD7 VRK2 ULK4 CASKIN1 EHBP1 ITFG1 RPAP1 RFTN1 NADK2 PRKCA GLIPR2 SCD5 C22orf42 ADGRL3 CLTCL1 GAS2L3 IPO7 CASP9 DCUN1D2 CLIP4 CHD2 FANCM PRR22 COL18A1 PKNOX1 WNT9B AARS1 FCGR2A DDX59 GNAQ ITGB1 ETV4 SGO2 ABLIM2 HNRNPF ELF2 ARAP3 PTPRJ TRPM2 RNLS CNTN4 TRH BCL11B CAPZB PLXNC1 YDJC SLC22A15 MICOS10 LDLRAP1 HES6 PDE4D RSPO4 NIPSNAP1 SNRPF PTPRF SCAF11 TRIB3 CACNB2 MRPS25 ITPR2 DENND3 IGSF8 PTPRN2 STAU2 FCHSD2 SLC37A3 TERT TPD52L1 RGS7BP ARHGAP23 COX20 ANTXR2 BPHL CDX2 MIGA2 PHF21B NCOA4 RFC2 ZNF615 ANKRD55 GSTA3 CFAP43 PPP1R15A ANKRD30B PLA2G6 POC1B-GALNT4 CELF2 MICALL2 MIGA1 WDTC1 CHD7 TRIM5 NUDT7 H1-7 ARHGAP10 NPLOC4 GCK LIN9 ZNF335 ZFP36L1 ETV6 LMO4 SCUBE2 GHR MALT1 NEK11 ZNF589 PARD6G CCDC25 ATXN2 SYT16 ZSCAN30 DHCR24 CSF3R ZNF732 TRPV1 FGD6 SERTAD3 STAT5B RTF2 HACD3 NPRL3 INPP4B ZCCHC4 GLDN OLFML2A CD47 SFT2D3 PCDHB5 CDKL3 SHOC2 PLA2G2F SMOC2 SNX9 ART3 PRTG PCDHGA2 MARCHF1 MPPE1 FHAD1 RAB30 APPL1 ZNF438 MUC16 IL20RA ANXA10 KDM4B ATP2A2 SLC52A1 DCTPP1 MAPT FHIP1A CORO1B TMEM150A SPAG6 RSPO1 TMEM267 UNC79 ZNF778 LCA5L STAM2 FBRSL1 KCNQ4 HCN2 LAIR1 SLC36A3 PLAC9 DYNLRB2 WNK1 C11orf91 MTREX FGFBP1 CPNE9 C5orf24 RAB3GAP1 NCOA6 NPEPL1 TMEM135 ALDH1L1 PRRX2 OR2A25 ING2 DOC2B CEP63 PTPN12 RBM24 TNFRSF10D ADAMTS16 CPNE7 PRR30 SPINT1 SEMA3A NRDC FGFR1 TINF2 CCDC190 HIBCH CBX3 SIK3 ST6GALNAC2 INS-IGF2 TMEM184A NR3C2 CLEC11A CCNP FBXO22 MEDAG AMBP DENND1A PPM1M CAMK1D ATXN10 ZC3H6 DGKE SLC35A3 PGAM1 YAF2 ANKRD17 SLC66A2 RUFY1 MRPS14 UQCRC1 PDIA5 OLFM1 DEDD MOXD1 LDB1 ZNF280B APBA1 ARFGEF1 RMI2 DNAH7 WASF2 TRMT1 BMS1 PRDM8 IFT80 IL17RA FGFRL1 LHX9 SPATA6 TIA1 SDK1 ZNF503 FAM184A NUP54 SLC8B1 NKX2-4 ARHGEF1 LPAR1 LMBR1 LYPD6B ADARB1 RB1 AKR1B15 TRIM24 NAIF1 ZNF705A SASH1 CDH17 KRTAP4-5 FER1L6 OSBPL9 MED8 WDR77 CRTC3 ZNF232 WDR47 SNAPC2 NPNT DNAJB14 CSDE1 PPA2 DPYD HMGA2 BCL2 GDF6 ANKAR C9orf57 MORC3 PGBD4 REEP3 R3HDM2 PLIN2 CREM DOCK9 ZNF74 RAD51B S1PR1 SGK1 PLOD2 RTKN2 MSH6 PDLIM1 NBPF8 NEDD4L MAP2K5 CLIP2 AGBL3 MNAT1 ZIC2 NUCKS1 HNRNPM ZRANB3 NOX4 TBX20 BAIAP2L2 PRDM5 TULP2 CRYBB3 VEPH1 OLA1 TMEM106C MC3R KDM3B INPP1 HS3ST3B1 LUZP2 IFT88 TRPM4 CADM2 CD5 EIF5A ECHDC1 LRRC8C ZC3HAV1 NPPB PROCA1 PLA2G4D RAPGEF6 TNXB ARAP1 STRN4 KCTD12 NFKBIL1 PXN OAZ1 ERC1 ASAP1 WASHC3 DLG1 CAMSAP1 TMEM167B ELK4 CYP17A1 SAMD12 GBP6 ASAP3 ZNF440 ERCC6L2 PIGN TNKS2 SIRAL2 CIDEC PLEKHM1 PAN3 AGPAT5 FMO1 AP2M1 TPD52 SHANK1 KCNAB1 SUSD1 STAU1 NFATC1 NRF1 PPP1R2 ZNF365 SLC35F1 TRIL RNASE4 GOPC HAPLN1 MRPS16 CD300LB MYEF2 CLPTM1 SNRPN ATP6V1H NELL2 GASK1A CETN3 ERICH2 CALM1 ADORA1 MTIF2 FIGN SEMA3F TBC1D2B SPIRE1 MPPED2 INVS ZNF679 PNPLA8 ZNF517 PTBP2 TCF23 SERPINB6 FOXP1 CARM1 PALS1 TMEM123 RNF31 SPATA21 NGLY1 GBP4 PODXL2 TSPAN14 STAG3 CIROZ ZFP91 GNAL LRBA TUBGCP3 ATF6 ZNF486 EPHA8 NUBP1 ARHGEF7 ERN2 DPF3 TOMM34 RRAS2 FAR1 SLCO1A2 AKAP13 CTDSP2 AP2A2 KCNH6 IL1RAP SERPINB12 SEC14L1 MACROD2 COA5 XRRA1 OGFRL1 CHTF8 C10orf67 GOT2 TECPR2 ABCB10 CRHR1 PLGRKT BACE1 FAM169A TMEM200A DPYSL5 SLC46A2 RASGRP2 GOLGA2 DHRS4L2 KIAA0040 GALNT9 DOCK10 PGR SRSF10 RDH12 EPB41L5 STX16 NFASC BBIP1 GGT1 CCDC69 AHI1 RHBDF1 KRTAP4-8 NDUFAB1 MEIS2 PLXNA2 KIFC3 ROBO1 TMOD2 RFX3 CDK5RAP2 GTF2A1L TANC1 NR2F1 SYNDIG1 STC2 DNAJB2 USP10 ESYT2 CABCOCO1 GAS7 NSD2 RGS6 VAV3 HCN4 MAST3 KIF6 GRSF1 CFLAR LRRFIP1 RAB31 MROH6 FCAR TMEM37 FTL GPR21 CENPV GNB1 ABHD5 EXOC6 CERS4 RASA2 ESPN MED12L ATXN7L3 CDH9 MICU2 ISCU CDH18 HBS1L SLC18A1 PNMA2 FARSB PCGF3 COQ7 OAS3 LETM2 DIP2C PNO1 CHCHD6 L3MBTL4 IL9 LPCAT1 PRTFDC1 MTHFSD STX8 TRIOBP ATP10A SCYL2 CSNK1D FAF1 UBE2Q1 FANK1 SRGAP1 B3GALNT1 BRD1 BBC3 SLIT3 ASIC2 ZNF362 PAPPA2 FAM135A NT5C3A SETD4 SIAH2 CELF4 CRKL TMEM121B EXD1 AUP1 GNMT PDGFD MUC19 LEO1 SND1 SUCLG2 GDPD5 DHFR PLCXD3 PELI2 CYP1B1 EPAS1 E2F8 BORCS5 TEKT5 HOOK2 SPTLC3 OR56A4 MUL1 GRID2 ARID2 ANKH RGS18 RPS7 ZNF404 CATSPERB LTN1 FCRL3 FIG4 AP5Z1 RNF214 PHB1 NMBR MTFMT ZSWIM7 ADAM17 KBTBD11 TMEM183A DNA2 MYO5A FNIP2 PIGU PPP1R11 TSEN2 OAS1 NDUFB3 MTSS1 PGBD1 INPPL1 EEF1D PCNA ARHGEF10 FAF2 RAB32 IMPACT RASGEF1B TNFAIP8 SLC3A2 PSD4 TSACC DBNDD1 ZBTB16 EIF2B3 AKT2 SLC22A1 PCDH7 KCNMA1 TM7SF3 OCA2 GPAT4 COXFA4L3 GABRB3 GAB1 BICD1 MTOR ERP27 FBXL12 PTEN SLX4IP PNPLA7 PRIMA1 ZNF20 WFDC3 EMC8 PLK4 LRP12 ALDH1L2 HOXA10 USP49 IFFO2 SLC29A4 AK9 PAX5 ADAP1 MTRR NFATC3 RMI1 TET2 ENDOD1 TJP2 IQGAP1 WDR7 SNIP1 ERF DMTF1 ZNF195 ITPRIPL2 CDK19 TMEM9 PPP2R1A MVP TSLIG3A CDCA4 MAGI3 DNAJC21 GLCCI1 PON2 UMAD1 TAF6L ABHD8 KPNA2 PDGFRL TTC39B HMGN2 CMAS USP24 AKT3 ZNF597 HSPA13 CPA5 ZNF716 HYKK TRAPPC12 ZNF821 CRIPT ATAD3C KRTAP6-2 CACNA1C VPS72 ADD1 PPP4R2 ATP12A ZNF586 RAI14 GULP1 PRPF6 ST7 ZNF736 ITGAV TLX3 NXNL1 ANGEL1 PPARGC1B CLPTM1L FLT3 TBC1D16 CHMP4B DDX60 FREM3 UBTD1 EIF5AL1

Column: 41375_2025_2742_MOESM2_ESM.xlsx-Suppl_Table8-Supplementary_Table_8_Differentially_expressed_genes_DEGs_in_the_comparison_between_Erdheim-Chester_disease_and_control_samples
Genes (1157): TMC6 WNK1 ABHD8 MVD PROCA1 MORN1 PTPRCAP TNFRSF14 VAC14 NPDC1 FUS CAPN15 SLC9A3 IDUA PIM3 CCDC57 HTATSF1 MID1IP1 H4C15 FBXW5 C15orf61 B3GNT8 UTP20 CRACR2B MRI1 SPACA6 JTB GPAA1 H2AX EFHD2 APBA3 CHST7 RNF126 BMP8A IER5L NSUN5 MCAT MIGA2 CCS PIGL TBCD OGFR CLDN9 NPFF UBXN11 FBXO46 YLPM1 CISD3 RPL41 ATP6V0B LTB4R2 DUS3L DMPK GADD45G KCTD17 GNPTG TWF2 PNKP ACAP3 A1BG TSSC4 RBM14-RBM4 SLC75A1 ADNP REM2 USP34 PCM1 PITPNM1 TIMM44 PTRH1 PAPLN MAP3K10 NAA60 SLC4A2 CENATAC ORAI1 MVK GIMAP1-GIMAP5 TUBGCP6 POLD4 PSMB10 MICALL2 CAPS ZNHIT1 NDUFA9 REV3L NUDT18 POLD1 DNAH17 TGIF2-RAB5IF CACTIN ZC3H7A TBC1D10B DOCK9 PRMT7 MED16 TAOK2 AJM1 PPAN-P2RY11 PGLS TNK2 POLA2 CHMP1A SLC5A10 PEX16 SH3GL1 SMARCA2 BBLN RABEP2 B9D2 GRK6 KLF16 LARP1 DLGAP3 RAB43 CFAP298-TCP10L PIGQ EXD3 SFXN5 KIAA2013 PPP1R12C BRICD5 VMAC HSP90B1 FADD ABHD17A ZNF500 SON DNTTIP2 DERPC CC2D2A TAF1 KLF2 NPIPB13 PDF MAP2K2 PICK1 LENG9 GATD1 NUMBL USF2 NDUFB3 INO80E TSC22D4 TM7SF2 NHLRC4 STK11 NPM1 SDHAF1 MS4A4E CLK3 RSKR ZNF45 CCR10 SFT2D3 FAM156A ATG16L2 UBE2S TRIR PTGES2 TMEM276 ANXA9 TMEM250 COQ8B SLC39A3 CHAMP1 SLC12A9 D2HGDH PCSK7 BBC3 CCDC142 LMF1 AHNAK YDJC LTBP4 WIZ RBM42 EHBP1L1 NFKBIB VPS9D1 MT-ATP8 MTA1 SNX21 HPS6 DEGS2 FRMD4A CARD16 FCGRT RPL34 COMMD3-BMI1 FRYL RHOB CRELD2 GLG1 TRMT2A PWWP3A RPL23 RGS19 LRCH4 YJU2B CENPB INTS15 DUSP23 DDX39A STRN4 TMEM161A PAOX ATP5ME TNFRSF4 GIMAP7 TP53I13 AKT2 MTR BCOR HPCAL1 PIAS4 TLDC2 SIN3A MAP2K7 STUB1 UFSP1 KAT8 DAAM1 UBALD2 CARS2 EMC9 GPS1 CNTD1 TONSL TEPSIN ZFPL1 SLC49A3 GFOD2 RPS15 MUS81 IGHMBP2 LMTK1 ZC3H11C RAB4B CFAP410 B3GALT6 PEX10 ASPSCR1 ZGPAT IFFO1 BOLA2 SBNO2 MYH10 JOSD2 DDX56 FASTK GLI4 CKAP5 WDR45 PRRT3 ARHGAP4 EML5 BANP TMEM175 FZR1 LRRC24 ZBTB46 MXD3 MRPS25 TMEM102 SEM1 TLNRD1 ISYNA1 TRAPPC14 FMC1-LUC7L2 NFATC3 CYBA UNC93B1 TRMU LRRC45 METTL26 FAM174C NELFB CYBC1 SNAPC4 TSLIG3C DRAP1 MAPK8IP3 FDXR CHLSN PRRC2C TANGO2 TRIOBP ARHGEF39 SCLY BIN3 STARD5 ARPC1B REPIN1 GET4 NDOR1 UQCC3 CCM2 E4F1 DRC3 BORCS6 OPRL1 OGFOD2 USF3 CHST12 GHDC NDUFS7 RELL2 TSR3 ADAT3 MAMDC4 METRNL CHTF18 CUEDC1 CHKA RNASEH2C IRF3 CLEC11A LMTK3 ZNF785 ARFRP1 ADAP1 ETFBKMT FAM43A LRRC14 INAFM1 MVB12A XRCC3 SOWAHD PRSS53 POLRMT ZNF579 AKT1S1 C1orf159 REXO1 TMEM259 EVA1B DHX34 RHOT2 CDK10 OXLD1 FAAP20 ZNF146 MIX23 FBXL6 DOK2 RDH5 SLC25A10 SGSM3 LRP3 C1QTNF6 TSPAN17 ANKRD17 ZNF837 LRTOMT RPS24 EMC10 PIGG PUSL1 ACSS3 PEX39 NFKBIL1 DEMA1 PWWP2B YJEFN3 SFI1 ITPR2 TRMT61A SGSM2 HIPK2 TPGS1 RPL7 SDF4 TLR9 FAM153A B4GALT7 SLC16A3 FOXN3 P4HTM PRR33 HCN2 TYK2 RGS14 SMC1A VPS51 DUSP28 STK25 ZBTB48 ASCL2 NUBP2 SSBP4 HGS DBNL DENND11 FAAP100 LCAT MYH11 GPR25 CACNB1 ARMC5 AMDHD2 C18orf32 DBF4B ZNF394 GMEB2 RCE1 EPN1 PPP1R13L HAGHL IER2 SLC35E3 GNB2 MST1 SULT1A4 PPP1R3F DCAF15 ESRRA RGPD5 H1-10 SCRIB ZNF628 CEBPD LRBA PIDD1 PKN1 YIF1A MROH1 H2AC25 MLYCD CTU1 KAT6B DOHH MAML2 MOB2 ZNF688 MON1A TOP3B NCOA6 PLEKHJ1 ANKRD39 FBXL8 TBC1D10C LZTR1 SH2B2 PACS2 JRK ZNF296 ZNF467 DNLZ HEATR5B RPUSD1 CRYGS KANTR ABTB1 SIRT6 TMEM86B SACS EVI5L DPP9 CCDC157 C19orf25 REX1BD MTX1 RPL26 NAP1L1 MRPL41 MFSD6L DOCK10 RELT HEG1 MAP1S NPIPA7 THEM6 MTCH1 RNASET2 RPS25 HDAC5 TXNRD2 PANX2 HSPBP1 HECTD1 FBRSL1 BRCC3 NTNG2 SSNA1 CYREN FAM193B UFD1 DEFA1 SLC25A29 DVL1 MT-ND4L ITPR1 ZNF770 HES6 TSPAN32 STIMATE-MUSTN1 CEBPA SARNP MGA CCDC85C ANKRD18A NAGK KY FRAT1 WDR7 GPN2 SPPL2B ACOT8 CIITA ARFGAP1 PPOX YIPF2 RECK DDX39B KCNK7 TRIM69 TCF7L1 SLX9 COQ4 WRAP73 INTS11 NKD1 MPST THAP7 MYPOP WDR13 GPSM1 DCXR AURKAIP1 BRF1 MYL5 IFRD2 MAN2C1 CCNL2 KCTD13 ANAPC2 SPHK2 DDT C8orf82 DALRD3 ARF5 JUND LINGO3 CETN3 ZNF524 MATCAP1 CAPN10 KRABD5 ATAD3B GLRX2 FPGS ZNF771 USP35 ZNF672 VPS4A NPLOC4 QTGAL AP5B1 ATG4D CIMAP1B ZDHHC12 CTDP1 FAM169A PTOV1 NPIPA1 COG8 C15orf62 ENKD1 ECI1 AXIN1 MT-ND6 RASA4B ARHGAP27 HAPSTR1 AGAP6 DGAT1 FCSK DNM2 MAD1L1 DUS1L BAZ1B ZNF414 RABEP1 BSG MCRIP1 EMC6 ABCA7 SIRT7 ABCB8 PARP10 TRAPPC12 ANKRD13D PLLP MIIP DCAF1 NDUFS8 DOK1 HLX ITGA6 MZF1 PLK3 GTF2IRD2 VILL IGFBP7 WHR1 FANCL FUT7 TCIRG1 CLASRP HACL2 FEM1A NCLN EME2 HDGFL3 SCAND1 CHMP6 ZNF444 POMT1 BRAT1 RAB6C FBXL19 HSF4 NDUFA1 TMEM129 RPS27 ECHDC2 ELMOD3 ATG9B ANKS3 ZNF517 MIF TBC1D10A NUDT16L1 HBM ZNHIT2 POTEJ CRTC1 TMEM238 ANAPC11 AGPAT2 MFSD12 ENTPD6 UQCC2 H4C8 PDLIM7 RFNG SYTL1 ZNF804A NR2F6 ISY1-RAB43 EGLN2 NAGLU OTUB1 TNFRSF12A ZNF638 MAFK SDR39U1 FHOD1 TOM1L2 CCDC71 TMED1 SLC51A DPH7 AKAP8L BTBD2 WDR3 TMEM234 TYMP LAGE3 CFD ZNF721 RASSF1 CBX4 WBP1 NDUFA11 TCAF1 WDR90 PGAP6 TMUB1 UBTD1 POLM SH3TC1 PUM1 NR1H2 NIPBL C1orf74 IL17RC MRPS34 UPP1 PPP1R37 COMMD5 FIZ1 OGFOD3 ADCK5 SERHL2 TMPRSS9 RHBDL1 SH3GLB2 IRF2BP1 SLC60A2 RABGAP1 TSPO CERKL GSDMD FOXO1 MZT2A ARID5A SELENOO GADD45GIP1 S1PR4 TAF6L SAC3D1 CEBPB RPL31 ESR2 TMEM160 FAM89B TTLL3 CSKMT LLGL2 SCAF1 IRF7 ZDHHC8 BPTF CARD9 ZBTB17 CLPP NT5C RHBDD3 GZMM MIEF2 DEDD2 BAIAP2L1 METRN WDR24 HS1BP3 LMNTD2 TGFB1 FGD3 SF3B6 PRKAG1 TMEM191C ZNG1C RASSF7 CSNK1G2 MLST8 FSTL3 TAFAZZIN NICOL1 TRAPPC5 SMARCD3 MRPS12 ACADS ZNRD2 RPS6KA4 CORO1B GRAMD1A TAF1C SLC19A1 ACSF3 HIVEP2 UQCRB DBI LEMD2 DPM3 C1orf35 SGTA SLC52A2 MAEA SPHK1 STRADA RNF215 JUNB ZBTB45 LIME1 TRIM41 CELA1 CYB561D2 SLX1B RAB40C TPRN ZNF219 SPSB3 NPEPL1 H2AJ TRIM3 HMG20B TYSND1 SLC25A28 SLX1A RASGRP2 ARMC6 PIN1 MGAT1 ZNF428 PYCARD TELO2 ZNF764 ZFYVE27 ACAP1 RDH13 DGKZ XAB2 LFNG MROH6 LTC4S DMAP1 TMEM120B HELZ2 TNFRSF25 FHIP2B MEX3D RAB11B F12 ASB6 ZC3H12A PPP1R35 ARHGAP21 SBF1 IL17RB TSSK6 SPATA2L PDXP ZNF282 CPTP SLC2A8 ZNF587 MZT2B RELB ASH1L DPP7 MCOLN1 GGA1 CREB3L2 MRPL55 MTG2 RNASEK PGS1 RPS28 GOLGA4 ALKBH6 GLYCTK CST3 SYNJ2BP-COX16 RPL36AL GNB1L CYTH2 SLC2A6 UBE2J2 MTG1 CNST DEF6 STK32C FARP2 PTDSS2 COMTD1 BORCS8 PAXX XYLT2 PNPLA6 SH3BP2 AGTRAP ZNF593 GLI1 IRF9 GSDMB EXOC3 RNF31 EIF4B LRFN4 C1orf122 GMPPB DAZAP1 MYO9A BIRC6 KLC1 ARMH1 NFATC2 CETP JMJD7-PLA2G4B LTB MAN1B1 DNAJC4 CCDC85B CANX HIC1 TULP4 RABL6 FADS3 ZC3H13 RPL17 CHST13 RPS6KB2 PNPLA2 ATP5F1D TRABD NDUFC2-KCTD14 UBAP1L SAP25 UNK MVP NAPRT PPP1R16A MAP3K11 EFCAB12 SYNGR2 TEDC1 BORCS8-MEF2B ATMIN TRPT1 LRFN1 HOMER3 LSM4 ARRDC1 TRADD SLC67A1 CCDC88B ZNF787 TMEM276-ZFTRAF1 PFKL LRRC75B POLR2E ZFTRAF1 MASP2 IRAK1 ECSIT KLHL17 PET100 RNF175 VPS28 PCSK1N ALKBH7 CCDC61 ARHGAP32 ASL TCEA2 RNF166 FMC1 PHLPP2 ZXDC SIPA1 RNPEPL1 LYSMD1 ZAP70 CRYBG3 PBRM1 FLYWCH1 EAF1 NFKBID TM9SF1 CROCC ATP6V0C ZNF865 PROB1 CERS6 PRR5 MAGED4 PYCR3 EXOC3L1 AP5Z1 KIAA1614 MPG MCRIP2 SDF2L1 METTL22 RANBP2 CDKN2A GFER HOOK2 DDI2 STARD3 DNAJC13 CDIPT INO80B PARVG PSTPIP1 YIF1B ANTKMT SLC66A1 JMJD4 KCNS1 C10orf105 UBALD1 ZNF513 RABAC1 TRIM11 NECAB3 ALDH16A1 MACROD1 DOT1L HEXD ZBTB7B TBC1D17 MIB2 NME3 FAM3A ZBTB7A EFEMP2 WDR55 ETS1 TOR2A SECISBP2L SERTAD1 DMWD C1orf56 HDAC10 NR2C2 CDC42 TMEM222 SLC33A2 LIMD2 MOSPD3 HSPE1 TIGD5 CTBP1 RPL18A LRWD1 PHYKPL NADSYN1 PABPC1L PTCD1 NEIL1 EIF3CL KMT5C RPL37 SLC22A5 SPG7 THOP1 PDLIM2 SOCS1 TPR EXOSC4 MRPL23 MXD4 BTBD6 OGG1 GALK1 ZNF653 SNAI3 MAPK12 LRSAM1 P2RY11 ZNF775 PLA2G6 LIN37 DECR2 ENDOV ZNF316 B3GALT4 ORAI3 NCAPH2 TIMM29 TOMM7 CCDC28B MMP23B CHTF8 DNAJC30 FAM229A ZNF784 RAPGEF3 PRR7 GNAL LYL1 ATG4B ABCD1 ROGDI NSMF TMEM121 FBXL15 MED1 KIFC2 ARHGAP45 MMP17 SHISAL2A HLA-A NUDT22 FKRP TOR4A SLC66A2 SLC25A45 HLA-F H2AC18 SNRNP70 WDR86 IKBKG ACTL10 ICE1 LMAN2 HK3 SCARF2 RPL11 TNIP2 KMT2C TAF10 CARD19 GRK2 MYCBP2 CDC37 UPK3BL1 C1orf50 FAM131A TMA7 ZDHHC24 RILPL1 WDR18 HES4 SLC2A4RG PIN4 C16orf86 ZNF707 CEP350 IL24 TMEM79 PRR29 GAK PGP TUBGCP2 IQCN CITED4 CIAO3 CYC1 SIVA1 TOM1 MYO1G FARP1 COPE ST3GAL2 RECQL4 ENDOG TMEM134 KCNA3 HAPLN3 ZNF598 MBD3 NOCT DAPK3 IFT27 ZNF580 HSF1 CENPT PPL SLC39A1 REEP4 H4C14 RBCK1 TMEM80 MBLAC1 MTHFD2L LMF2 HBQ1 ZFPM1 SEMA4G ZNF668 APBB3 XKR6 CCDC78

Column: 41375_2025_2742_MOESM2_ESM.xlsx-Suppl_Table10-Unnamed_13
Genes (1378): GRK4 ZFP36L2 UBR3 GABRB3 SMG9 ABTB2 TFDP1 ARHGAP10 KCNJ15 CHMP3 STXBP5 USP24 NFATC2 MED8 TOP3B CCDC150 CAPZB HPCAL1 EIF2B3 LRP12 ARSG EFEMP1 YAF2 SLC52A1 ZNF324 EHMT1 RNF187 NUBPL YWHAZ KIFC3 UNC80 GOPC INPP5F PTPRU RNF157 TSLIG1 DSCAM CALM1 CSF3R ATXN2 NSD2 FAM91A1 MYEF2 KIFAP3 PANX2 SLC22A2 GTF2A1L WDR45B PNPLA7 COX20 ARHGEF1 STRADA GALNT9 RDH12 CYP1B1 LMBRD1 THAP6 SNIP1 ESPN TET2 SLC25A40 PPP2R1A CEP135 C1orf94 GABBR2 TMEM62 EEF1D GRHL3 CASP9 WNT6 PCDHGA2 PCNX1 GGT1 OR56A4 ANKRD55 GUCY2D MFAP3L ENSA SLC36A1 LGI2 CYREN PLXNA2 NOX4 NSMAF STK17B WNT9B RFC2 PFDN1 RPAP1 CDKN1C ADGRL3 TLE2 HSPA13 LRRC2 CD81 HLA-DPB1 SLCO1A2 CFAP43 AHR KCNMA1 MKLN1 TRIB3 MYH10 RPS6KA2 SPIRE1 TRAPPC12 USP45 CPNE9 SDK1 SCYL2 CDC73 PCNX2 LMF2 ALG1L2 LUZP2 INPP1 OLA1 KCNQ4 INTS1 SPATA21 MEF2C C11orf91 FBXL12 DENND2C MVP TRMT1 ZFYVE1 HDLBP DLC1 PARD6B ZNF618 MACROD2 ABHD14B ZNF594 RTKN2 BTN2A2 FCHSD2 KCNAB1 SPIDR GRID2 CAMSAP1 VAV3 BNC2 RBPMS MAP3K7CL FANK1 ESYT2 POLK TRIL NUP93 PAN3 MTA1 DNAJC5 STX8 SPTLC2 ZSCAN30 SYTL2 ART3 MOGAT1 DNAJB14 ADAMTS16 RB1 POLE2 RRAS2 ZNF362 SMARCE1 PCDHB5 UNC79 SETD4 PKNOX2 NPPB SP100 E2F8 MARCHF3 FAM110D ZFHX3 SLC25A17 THAP1 SERPINB12 ZNF589 ANGEL1 BMS1 RAB30 SERPINB6 NAIF1 MPO SYNDIG1 TMEM106C ADGRA3 TNXB GABPB2 NAP1L4 TTC24 ALDH1L2 ERN2 AZGP1 RPSA2 SHOC2 TOP6BL NABP2 HNRNPM RSPO4 GRINA EPB41L5 MTOR NMBR SLC11A1 HNRNPD GRHL2 CRHR1 TIA1 GPN1 ENDOD1 TJP2 RPS8 FZD3 ARFGEF1 ISCU TMEM131 GPR156 POU4F2 NUCKS1 PIP4K2A HS3ST5 ILRUN MRPS25 MUC19 ZNF736 MTFR2 CDH15 TRH ZNF766 ZNF358 PLXNC1 DMTF1 CDCA4 GNA14 MED12L CHMP4B RASGEF1A EXT1 RASGEF1B ANKRD12 TMOD2 DCUN1D4 CBX3 DNM2 CLK3 VCF1 DELE1 ETV6 HIBCH WDR77 MRPS16 DNAH7 LIN9 H2AC14 RORA NFATC1 TMEM165 ZNF107 SLC16A5 BARX2 FZD1 CRIM1 WDR47 SLC2A14 MED15 PPP1R15A UHRF2 GCSAML ZNF639 CRIPT RAB11FIP3 SLC66A2 IFT80 S1PR1 ANXA5 TMEM167B YY1AP1 VAMP3 MTHFD1 ZSWIM7 NEK10 MBP UQCRC2 CDH24 FHAD1 SLIT3 PRDM8 NECTIN1 ERP27 KRIT1 NUP54 TRIOBP ZYG11A PRTG GBP3 FNDC3B MC3R CHTF8 CHSY1 ZNF615 SATB2 AUTS2 ITGB1 MYO5A WASHC3 PLIN2 MYH2 FMN1 ANKRD17 PLOD2 SNX8 ITPR2 TERT LPCAT1 AKAP13 EIF4E3 ZNF232 MICB EXOC6 DYNLL2 RASSF8 COL22A1 CERS4 TM7SF3 CDCP2 CREBZF PARP15 SNX14 SEC14L1 KBTBD11 BICD1 CD5 LRRC8D BARHL1 ZNF177 ANKRD16 A1CF CAMK2B TMEM235 PPM1M ERICH2 UBE2J2 PGBD1 NOS1AP HMGA2 CBLN3 CASKIN1 ENPEP RHBDF1 ATXN7L3 RBCK1 KCNH6 GAK ARAP1 PHF21B AP2A2 DNA2 DCUN1D2 ZNF679 SNX9 WFDC3 C2orf78 MRPS14 ZNF706 SPAG17 ATF6 ATM FCRL3 SCTR CDK5RAP2 STAM2 TAPBP IFI27L2 STIM1 PDE4D DOCK5 HECW2 STAG3 MARCHF1 CFLAR HS3ST3B1 RTF2 DYNC1I2 TMEM220 CPLX2 IL18RAP MCMBP ERCC6L2 GARIN3 FKBP5 ACSL1 EMSY PTP4A2 KIF26A IPO7 GLIPR2 TMEM50B RPRD1A GDPD5 RFESD ZEB2 NOB1 CCDC190 APPL1 GRSF1 CMAS PCDH7 RYR1 TPD52L1 MAPK15 PRKCA CENPM KCNC1 SUGCT TPD52 TMEM182 CRTC3 NOTCH3 ZNF384 PRDM5 RAB3GAP1 KDM4B BPHL KLHL2 SHANK1 LPGAT1 BACE1 SEC23B FAM135A SGO2 MAP2 RASSF9 HERC2 STAU1 LAIR1 RGS8 ADAP1 H1-7 ZNF716 DCT GFRA2 ATP12A DDX60 ANGEL2 CHCHD6 EPHA8 MED23 CAMK1D SENP7 DTNB ACTR3B GPR63 KCNK1 ATP6V1H PLAC9 SH3GLB1 STAT5B XYLT1 IGSF8 EHBP1 TMEM150A PTPRJ GLCCI1 MMRN1 RNLS HACD3 SPINT1 RNF214 ZNF385D MAB21L4 LPAR1 CCDC40 HOXD11 LHX9 ZNF438 CNTNAP2 AKT2 ZNF341 KRTAP6-2 OGFRL1 CHTF18 RBM47 PRR22 MPPED2 TTF2 PPP1R16B ZNF74 MYH7B ZNF385A L3MBTL4 DCLK1 MCM2 GNG10 GULP1 PLEKHM1 RIC1 HOXA10 SRRM1 HSPA1L MRPL16 REEP3 DDX20 CMTM7 FANCM KLHL29 PIN1 PDK1 EPAS1 GSX2 USP10 PNPLA8 SIRT4 GSTA3 SNAPC2 CCDC69 DNAJC10 DHFR FBXW7 PAX5 ZNF761 TCP11 ECHDC1 SMOC2 SNUPN PKNOX1 BORCS5 AGTPBP1 SMAD2 DPAGT1 PLK4 LRBA PAQR5 DDIAS MTMR6 TNFRSF10D EVC KIAA0040 CAMTA1 TEKT5 C5orf24 AQP2 ARID2 MLPH PSMC2 ARHGEF10 P2RY2 GNAQ GIPR INSC TBC1D16 EYS CELF2 VRK2 MEDAG NFXL1 LDLRAP1 ASIC2 C9orf57 LMO1 ABHD8 DNM1 SCUBE2 PIGN PTTG1IP HBS1L CR1 DYNLRB2 TENM4 NUDT7 OR4S1 PAX2 BRD2 NGFR CCL28 KIF6 SLC6A4 RIBC2 ATP1A1 CORO1B NFYC TMEM123 ZNF486 KRAS CADM2 LMBR1 CASZ1 TULP2 ADARB2 OR2B2 CUX1 VAMP2 MYPN OLAH STAU2 BRPF3 ITGAV GNB1 ZNF611 SLC22A1 SPTLC3 MAPT ZRANB3 KCTD12 SIAH2 TACC2 KCNG3 OAZ1 RGS12 PGR MYO1E YDJC UGT1A10 TMEM200A CHRNB4 ZFP91 KDELR2 NUP210 ZNF3 TTC39C CHPF2 HACD1 ZNF48 ACVR1C LTN1 CRPPA NPRL3 FGFBP1 RFX3 CEP164 PNKD KMT5B MIOS RNF31 PALS1 POLR1B TMEM267 CYP3A7-CYP3A51P GLDN PLA2G2F UMAD1 ZNF821 REV3L CCDC85A ALDH1L1 OLFML2A NPHP4 SEMA3A SERTAD3 RAB32 TRAM2 DOP1B PALM2AKAP2 EIF5A ARFGAP2 DLGAP4 CTNNA3 POC1B-GALNT4 CDK17 SLC46A2 QDPR SUSD1 ZDHHC13 ZIC2 SLC3A2 CELF4 TBC1D2B BBC3 RASA2 ADD1 COIL DPF3 CRKL ZCCHC4 PLAA NEK11 TANC1 RMI1 HMGN2 ARF3 AKR1B15 PDZD8 ATP10A COQ7 NDUFA6 FGFRL1 CETN3 BAHCC1 CCNP RBM24 GNG4 ETV4 PCBD2 SCAF11 ARHGEF3 SLC29A4 SH3BP5 ZNF280B LRRC8B ZNF732 TRPV1 B3GALNT1 UBAC2 ERC1 RERG RNF182 ETV1 ZC3H6 EMID1 ZNF519 MEGF10 LRRC42 SUCLG2 USP49 DBNDD1 TSPAN18 LRAT ANXA10 CFAP144 SLC36A3 CD300LB HYKK DMWD DOC2B RFTN1 LY6G5C RAPGEF6 TRIM59 HCN4 SLC10A4 CNBD1 CABCOCO1 TRAPPC9 CCDC25 OAS1 IL1RAP WDTC1 ACSS2 ZNF586 AUP1 SIRAL2 HTR7 MMP26 FAM169A FLT3 APBA1 EPHA2 OVGP1 ARHGEF7 CLIP2 CTNNBL1 PKIB DEDD WNK1 NR2F1 LCA5L HS6ST3 NGF NBPF8 GHSR RAD51B MZF1 GNMT ZHX3 CLEC11A ZNF705A SPAG6 PABPC1 CNTRL KIF1B DCTPP1 NFKBIZ TSEN2 GUSB PWWP2B CDKL3 SEMA6A PIANP TMEM170B OR9Q2 MROH7 PMS1 ZC3HAV1 FIG4 AACS SYNPO INVS FGFR1 PXN GASK1A VPS72 MCF2L2 MTSS1 HLA-E TAF4B ULK4 NPNT MPPED1 ARFRP1 TANK NDUFAB1 GJB2 LDB1 STC2 NGLY1 TLX3 ZNF443 TBC1D23 POLDIP2 PTBP2 COL27A1 NCOR1 NT5C3A TAF6L MSH6 MICU2 BRMS1 SPATA4 EIF5AL1 PRR30 PAQR8 TAF4 SGK1 DIP2C MEIS2 ANKH NCAPH DGCR2 ACOT7 ASCC3 AARS1 SERAC1 ACSM3 CHCHD10 GRIK1 SSUH2 MTRR COL18A1 MICALL2 RPS7 KAZN CRACR2A PRB3 NR2C1 EIF4A2 PPARGC1B ZNF195 EML1 QNG1 ACADS ATP5PF MRPS6 PTPN3 PTEN SMARCC2 VPS53 IFFO2 NPEPL1 RNASE4 E2F5 DNAAF5 LETM2 ZNF20 N4BP3 BLK ROBO1 PAG1 AP5Z1 RBM39 KRTAP4-8 RASGRP2 TSNAXIP1 CGN NFKBIL1 ERBIN POU3F3 NKX2-4 SGMS2 CLPTM1L CLMN TRIP10 PGAM1 IMPACT USP43 TMEM9 AP2M1 NR3C2 CYP17A1 LMO4 NEDD4L DNAJB2 HAPLN1 TSLIG3A OSBPL9 CIROZ ACTA1 ODF2 PCDHGA4 ERF UQCRC1 SLC18A1 PPP3CC ZNF709 ING1 CATSPERB PELI2 TMEM135 MBTPS1 KCNT1 PPP1R2 MUL1 SIGLEC14 TRIM27 ELAPOR2 GOLGA8M ZNF616 TFAP2D MTFMT NCDN FAM185A KCTD5 HES6 CSGALNACT1 VSTM2A MIGA1 GLUL MICAL2 CCNL2 DAZAP1 CSMD2 MELK FMO1 TRNAU1AP DNAJC11 NELL2 IL17RA AKT3 NOL12 CRYBB3 PPHLN1 FBRSL1 RAB31 ABHD5 PLA2G6 CLPTM1 SRSF10 SLC22A15 HS3ST6 GPAT4 NIPSNAP1 CDC42SE2 RAB6D CCDC125 ZNF77 TMEM45B RPL36 HIVEP3 LRRC18 GBP6 TRPM2 MAFF UBE2Q1 KIZ SNX29 RBPJ SNRPF DBT DOCK10 ARAP3 NBPF3 BCL2 NOL3 ELMOD3 EIF3H TNKS2 MYF6 SUN1 TSPAN14 BCL11A ELMO1 CDH17 WDR7 NRDC CDK19 EHHADH NCOA2 ADAM17 CCT2 GAS7 DAB1 ADNP2 FAF1 TMCO1 ENDOG SLC2A13 SLC38A2 KPNA2 PLAAT5 IMMP1L BAG2 PROCA1 ITFG1 RGS6 SLCO2A1 ST20-MTHFS TNIP3 TCF23 CDKAL1 CPA5 INPP4B SLC9A3 EXOC4 ZNF365 RFWD3 ASAP3 LYSET TTC39B XRRA1 ZFP62 ILDR1 RNF152 MOB3A ADARB1 WLS PDIA5 NCR3LG1 SLC35F1 CD47 ACOX3 LZTS2 FKTN BCL11B C4orf17 TBCCD1 SETD9 ANKRD40 PNMA2 PDGFRL MTIF2 ITPRIPL2 LHX6 MAST4 NRF1 LIMK1 FOXP1 EXOSC4 NFASC MAP2K5 NDUFB3 ZNF682 TOMM34 GAS2L3 WDR27 HOOK2 PDGFD ULK3 IL20RA FER1L6 PRIMA1 SCARA3 FREM3 BCAP29 ZNF169 PLEKHG1 PIGU TCP10L CCDC43 PRTFDC1 BCLAF1 DPYSL5 SYT16 CDX2 DENND3 ZNF302 EIF2D ZNF778 CLIP4 ZNF844 SUFU SMC5 TMEM8B ZNF628 SLC66A3 CNTN4 IL9 UBTF PPP1CA ATP2A2 PDZD2 PLG MTF1 CSDE1 KIF13A ST6GALNAC2 ZNF404 PPP1R11 RAD54B NCOA4 NAP1L1 BLOC1S6 SLX4IP NUBP1 SLCO3A1 PPP1R3B MOB1B RAI14 SIK3 LYPD6B PLET1 CTDSP2 SPATA6 PLEK DEFA3 CIDEC DHRS4L2 PRRX2 BCKDHB GCK TRIM38 SH3BP4 DOK5 PHB1 LRRFIP1 RUFY1 SNRNP27 RPL10A GBP4 ABLIM2 SV2C CACNA1C RABEP1 LHX3 SPO11 FAF2 PPP4R2 MGLL IQGAP1 KDM3B TMEM87B INPPL1 PIK3AP1 TSACC MARVELD1 CREM RNFT2 CREB1 PPP1R12B TTF1 MUC16 FUT8 CHD7 LEO1 FIGN DENND1A CHCHD7 SNX30 MROH6 RPL14 TMEM263 TCEA3 NCBP1 PLA2G4D UBTD1 ZNF503 XPC MIGA2 DPYD IFI44L ZNF517 TMEM86A TMEM178B SALL4 PPP2R2C ING2 OCA2 SEMA3F SLC35A3 PDLIM1 MALT1 SLC34A2 TSPAN5 SERINC5 SIKE1 PRPF6 HOXD8 SFMBT2 GOT2 CLTCL1 GPSM2 DNAJC21 ELAVL2 TMEM121B HCN2 GDF6 EEF2 ARG1 SYNE2 ATXN10 OSMR CDH9 VIPR2 TNFAIP8 CENPV KTN1 PRKCZ CHD2 PARD6G ABCB10 DSE TMEM183A NPLOC4 SLC16A10 IRAK3 GPR21 SLC27A6 ECI2 HTRA3 TXNRD1 ZNF335 PTPRN2 PSD4 ELF2 ARHGAP29 MBTD1 SFT2D3 DGKE CARD19 SRGAP1 OR2A25 AGBL3 VPS35L FARSB CACNG4 TMEM37 PRPF40A TECPR2 HPCAL4 LTV1 ARHGAP23 ETHE1 MTHFSD GNAL COA5 TRIM5 TTC6 ZBTB16 FAR1 VEPH1 GMCL1 RGS7BP ARMC6 TINF2 SAMD12 LRRC8C STK33 EMC8 R3HDM2 CEP63 PNO1 FMO5 PGBD4 WDR86 YTHDF2 PSKH2 MMEL1 TRPM4 MSX1 DPP8 GPR108 PLCXD3 RHEB ADCY3 FUT4 RGS18 OR10K1 GAB1 RPS6KC1 SHB MPPE1 CPNE7 BHLHE40 BAIAP2L2 SETBP1 GOLGA2 FERMT2 RILPL1 RPLP2 SCFD2 COTL1 KCTD2 FUS ST7 LTBR SDCCAG8 ZFP69 KCTD11 MAST3 GRB14 TLN2 SLC37A3 ANAPC5 STX16 TBX20 FGD4 PAPPA2 KRTAP4-5 SELENON RHBDD2 RAB2A MICOS10 UVRAG DDX59 IMPA1 PCNA SRGAP3 B3GAT3 DHRS12 PODXL2 CDON OAS3 AHI1 GAREM1 SLC8B1 CSNK1D TMEM79 ATP6V1B1 PIBF1 PON2 HNRNPF OLFM1 POMT2 B3GALT4 AK5 WASF2 NADK2 SLC7A5 DLG1 TRIM24 PAX6 EXD1 TTC21B MOXD1 AMBP MORC3 STRN4 RNF139 CSPG4 AK9 ANKAR ATXN7 TMEM184A DOCK9 ZNF148 DHCR24 MTREX RNF103 FNIP2 NCOA6 NXNL1 MAGI3 SCD5 PTPRF SPATS2 ITGB7 IQSEC1 COXFA4L3 WBP1L FHIP1A NXPE3 DNMT3A RMI2 WDFY1 CLINT1 TUBGCP3 MED27 MEST
